Paper: PMC9892630
Gene lists read by software from the paper's tables and supplementary files (Rummagene). Names were converted to human gene symbols, whatever the organism studied; row order is not kept.

Column: fmolb-10-1116398.nxml--Unnamed_5
Caption: The top 10 upregulated DEPs with the most significant Fold Changes were listed in **Table 1**  Top ten upregulated DEPs from proteomics analysisGene namesCOX-1NDUFB8RPL39P5SDPRTIMMDC1AGPAT5GLULSCO1NARS2FAM98A
Genes (8): GLUL, TSLIG3A, NARS2, TIMMDC1, AGPAT5, CAVIN2, SCO1, NDUFB8
